Paper: PMC11702381
Source: Rummagene, which extracts columns of genes from supplementary tables. Genes are given as human symbols even where the study used another organism, and not in the table's order.

Column: PHY2-13-e70192-s001.docx-0-A
Genes (5): PAK1, PAK5, PAK4, PAK2, PAK3

Column: PHY2-13-e70192-s001.docx-0-B
Genes (5): PAK6, PAK5, PAK3, PAK4, PAK2
